Gene lists read by software from the paper's tables and supplementary files (Rummagene). Names were converted to human gene symbols, whatever the organism studied; row order is not kept.

Genes (12): NKAPL, KLF5, KLF4, FOXO1, MYC, ELK1, ETS1, KLF1, SMAD2, GATA6, RBPJ, HSF1
Column: zcaf039.nxml-Table_1-Transcription_factor

Paper: PMC12604671
